Paper: PMC13632212
Gene lists read by software from the paper's tables and supplementary files (Rummagene). Names were converted to human gene symbols, whatever the organism studied; row order is not kept.

Column: v1.xml-Table_11-Query
Genes (5): ADRA1A, ADRA2A, BACE1, HRH1, HTR7
